Gene lists read by software from the paper's tables and supplementary files (Rummagene). Names were converted to human gene symbols, whatever the organism studied; row order is not kept.

Genes (9): MAOB, GLI2, PTPN2, ALOX5, CHRNA4, CHRM5, CYP19A1, CHRM4, GLI1
Column: ACEL-24-e70116-s001.pdf-17-PLK1

Genes (9): CHRNA7, CHRM1, CA1, CHRM3, SHBG, ACE, CA2, ACHE, SOAT1
Column: ACEL-24-e70116-s001.pdf-17-CHRM2

Genes (9): CYP11B1, PARP1, MCL1, ADH1A, MAOA, MAP2K1, CYP11B2, HDAC8, DUSP1
Column: ACEL-24-e70116-s001.pdf-17-GSK3B

Genes (9): ADH1C, TRPA1, ADH1B, CTSB, CTSS, SLC6A4, RGS4, CTSK, CA12
Column: ACEL-24-e70116-s001.pdf-17-SLC6A2

Genes (9): CYP2A6, AHR, PABPC1, SYK, P2RX7, TYMP, CNR1, CASP1, PTGS2
Column: ACEL-24-e70116-s001.pdf-17-MGLL

Genes (5): STAT3, PTPN1, PPM1B, PPP1CC, PTAFR
Column: ACEL-24-e70116-s001.pdf-18-IL2

Genes (5): SLC5A1, RORC, ADORA1, TYMS, SLC5A2
Column: ACEL-24-e70116-s001.pdf-18-HSD11B1

Genes (5): ALOX5AP, ADORA2A, TTL, PFKFB3, GLI1
Column: ACEL-24-e70116-s001.pdf-18-CDK1

Genes (5): MDH2, ADORA3, MMP2, ADRB1, MDH1
Column: ACEL-24-e70116-s001.pdf-18-DGAT1

Genes (5): HDAC6, DUSP3, JUN, ADRB2, DRD4
Column: ACEL-24-e70116-s001.pdf-18-MERTK

Genes (9): CYP17A1, SERPINA6, SHBG, PGR, NR3C2, AR, NR3C1, HSD11B1, CYP19A1
Column: ACEL-24-e70116-s001.pdf-20-HSD11B2

Genes (9): CDC25A, ADORA3, PTPN11, AKR1B10, MAPK3, PRKCH, SIGMAR1, NPC1L1, PTGES
Column: ACEL-24-e70116-s001.pdf-20-SLC6A3

Genes (9): RORA, PTPN2, ALOX5, IDO1, POLB, SLC6A4, FNTA, HSD17B3, NOS2
Column: ACEL-24-e70116-s001.pdf-20-BACE1

Genes (9): PTPRF, ACP1, IL6, ATP12A, PTPN1, NR1I2, GLUL, PLA2G1B, FABP1
Column: ACEL-24-e70116-s001.pdf-20-ESR2

Genes (9): SRD5A2, BCHE, ESR1, PDE4D, CD81, FDFT1, NR1I3, HMGCR, RORC
Column: ACEL-24-e70116-s001.pdf-20-PTPN6

Paper: PMC12341795
